Source: Rummagene, which extracts columns of genes from supplementary tables. Genes are given as human symbols even where the study used another organism, and not in the table's order.

Genes (343): NSUN5, PNPLA3, DOCK9, IRF2, GLCE, THSD7A, UHMK1, UBASH3B, UCK1, NCSTN, P2RY8, DDAH1, TMEM130, POLR3D, ZNF146, ZFAND5, INTS14, TMEM167A, PLD2, PSCA, FGFR4, DKC1, ABRAXAS2, CENPN, EHD4, FAM124A, C1orf115, RAB2A, DCTD, CLGN, GABARAP, MAK16, CDK13, TRIM44, SLTM, PIR, CYBC1, WDR7, SAMD4B, RLIM, PEDS1, TMEM86A, PANK4, ZC3H7A, DERA, GJC1, TLR5, GDAP2, RTP2, CMPK2, ADM2, CEP70, TRIM32, OAT, MISP, JAKMIP3, MRPL36, RSF1, TBC1D3G, GPX6, HSD17B4, DSTN, HHAT, MCEMP1, EXOC2, ANKRD13B, XRCC4, TRPV2, MEF2A, PI15, AAR2, FAM50B, FAM53B, TMEM107, RASSF3, SZRD1, AK4, MFAP3L, GON4L, ATG16L1, KLHL23, PARD6B, KRTAP4-9, PPP1R12A, LGALS9B, ANKRD31, QPRT, ZNF451, PDZK1IP1, LUC7L3, RTN4, NBPF3, BATF2, PNRC1, DMTN, ITGA3, KBTBD4, DEPDC1, CCSAP, SLC35D3, NAA35, TIGD5, AP1S2, BFAR, MOB4, E2F3, RFX4, PANK2, STYK1, KCTD15, NRG1, BCL9, CPEB3, FGF13, POU6F2, TXNRD3, REL, GAL3ST4, SNX33, HYPK, SHOC2, GPD1L, SLC6A9, SOCS4, MTRR, CNOT12, HMGCL, JDP2, TOMM20, ZBTB5, GID8, ANKRD2, MPV17, PPP1CB, PABPC4L, MEA1, TNPO1, CDC50A, ZNF584, COQ4, URGCP, NUDT4, PSMG4, PTP4A2, DGKE, PARVA, SRSF6, SPIN2A, SERP1, CLOCK, CCDC148, TMOD2, BCL2L2, VPS13C, STT3B, DYNC1LI2, MRRF, BOK, AAGAB, FCN2, ACCS, DIP2B, KIAA1328, BAZ2B, RAB31, SCUBE1, POLR2D, TRAK2, ZNF490, RPP25, ZNF562, PIGS, CXCL12, TAOK1, IVNS1ABP, LNPK, WNT10B, QKI, DDX10, MAN1A1, CPNE3, ETS1, TMED2, DCLRE1C, MOB3C, CCDC69, SMIM43, TNFAIP8, UBE2W, PRELID1, HSF4, TIMP2, FBXO30, RANBP3, ZNF808, PIP5K1A, FOXN3, COQ10B, PRKCI, RRP1B, CHST6, GSTM2, RPL36A-HNRNPH2, PARN, ATP4A, SOCS3, CDV3, EHD2, CHTF8, PTPRS, CDH22, FRMD5, GK5, METTL16, ZNF561, TBX18, CPEB1, CHRFAM7A, UBE2V1, SATB2, H2BC21, LARS2, RPS15A, GNG12, NDUFAF8, TRMT10A, EID3, TSPAN5, CBR4, PRKRA, NAA30, WDR45B, CD274, STEAP3, ZNF224, KBTBD12, TUBB, UBR2, PIK3AP1, MRPL35, ZNF300, NUDT7, NKAIN2, TNFSF15, ANKRD49, NKAIN4, GLIS3, BRD1, KPNA1, TXNL4B, EEF1AKMT3, TRMT10B, AGAP1, PIAS3, JAK1, SLC5A10, PLD6, OSTF1, NKAIN3, HNRNPL, EPDR1, HSPE1-MOB4, PDE8A, CYP4F3, BMPER, SLC47A1, PJA2, COG5, PRMT1, ZNF627, NCK2, PAPOLG, KDSR, PREP, SEPHS1, RPS6KB1, GINS4, MT-ND4L, BCKDHA, FKTN, PPP1R18, MYD88, TMEM109, ZNF674, ATP5IF1, SLITRK5, ROMO1, SINHCAF, GNRH1, SUSD5, MCUR1, WDR17, APEX1, PEDS1-UBE2V1, ZNF292, INTS13, SMAD9, ZBTB26, ZNF76, PRPF4, DCPH1, PSMB5, SECISBP2L, KLK2, NT5DC3, NRIP1, PLD1, RNF149, MTTP, SMCHD1, GALNT13, SLC50A1, PARD3, C9orf85, NKIRAS2, MRFAP1L1, SECISBP2, SNN, MTF2, GAK, ST6GALNAC2, HNRNPA1, INPP4A, RAB18, METTL15, PCP4L1, CHRNA7, EDN1, USP3, PTGR2, LDLRAD3, MS4A8, TAF4B, TBC1D3C, PIK3CB, SPIN2B, SKA1, ARRDC3, CRCP, UQCC6, PTPN21, SMAD3, NNT
Column: 13045_2022_1394_MOESM3_ESM.xlsx-Data_File_S3-Data_File_S3_miR-455-5p_GSEA_custom_gene_matrix
Caption: (Fig. 5A). GSEA using a curated gene set representing miR-455-5p-predicted target genes (n = **3**)  Additional file 3. Data File S3. miR-455-5p GSEA custom gene matrix

Genes (18): SFTPC, ACTA2, SOX2, ZEB1, KRT5, GUSB, CD274, CDH5, CDH2, THY1, SNAI2, NKX2-1, CDH1, PTPRC, VIM, SCGB1A1, TWIST1, HPRT1
Column: 13045_2022_1394_MOESM25_ESM.xlsx-Table_S9-Table_S9_Primer_used_for_qRT-PCR
Caption: (Thermo Fisher Scientific) and RT-specific primers for miRNAs (Thermo Fisher Scientific, See Additional file **25**)  Additional file 25. Table S9. Primer used for qRT-PCR

Paper: PMC9805174
